Gene lists read by software from the paper's tables and supplementary files (Rummagene). Names were converted to human gene symbols, whatever the organism studied; row order is not kept.

Genes (9): CD14 CD19 CD34 ICAM1 NGFR NT5E PTPRC THY1 VCAM1
Column: kepi-14-04-1585177.nxml--Unnamed_0
Caption: Surface marker expression was also assessed in MSCs and pre-osteoblast +EVs and -EVs (**Table 1**)  Surface marker expression of MSCs and pre-osteoblast untreated or treated with OS-EVs (-EVs/+EVs), n = 3 repeated 3 times. As controls, MSCs treated with autologous EVs, as well as cell lines (HOS143b, U2O and BM-MSCs) were used. CD, cluster of differentiationCD14CD19CD34CD45CD54CD73CD90CD105HLA-DRCD106CD271

Paper: PMC6557543
